Paper: PMC12872720
Gene lists read by software from the paper's tables and supplementary files (Rummagene). Names were converted to human gene symbols, whatever the organism studied; row order is not kept.

Column: 10072_2026_8813_MOESM1_ESM.pdf-1-Unnamed_3
Genes (19): PROM2, CLK1, PUM2, KIR2DL3, DBI, TXNDC9, MUC4, GOLGA6L2, SPAG16, TMEM161B, ABHD17A, SRBD1, ANKRD36B, ANKRD36C, COL4A4, LIMS1, CPSF3, ROCK2, STAM2

Column: 10072_2026_8813_MOESM1_ESM.pdf-2-Unnamed_2
Genes (9): CTBP2, KCNN1, PHF2, ANO8, HYDIN, IGSF3, STRC, GOLGA6L2, NUB1

Column: 10072_2026_8813_MOESM1_ESM.pdf-3-Unnamed_3
Genes (5): RRP7A, OR4F5, CYP2D7, AKR1C1, ZDHHC11B

Column: 10072_2026_8813_MOESM2_ESM.xlsx-S1-Gene
Genes (21): C1QB, COCH, CXCL9, FMNL2, ICA1, C1QC, NEFL, ETV7, PDGFRB, KLRC4-KLRK1, KLRC4, SERPING1, KLRC3, H4C14, ZNF483, LYPD2, AGAP4, NOG, B3GAT1, KREMEN1, SLAMF8

Column: 10072_2026_8813_MOESM2_ESM.xlsx-S4-Gene
Genes (18): ZNF483, ETV7, KLRC4, H4C14, ICA1, LYPD2, C1QB, CXCL9, PDGFRB, FMNL2, B3GAT1, NOG, KLRC3, COCH, KLRC4-KLRK1, SLAMF8, C1QC, SERPING1

Column: 10072_2026_8813_MOESM3_ESM.xlsx-S1-gene
Genes (165): CAMK4, ACYP2, ZFHX3, SUGCT, SARDH, PRKCZ, RNF220, AP3B1, FOSB, WAC, SLC35D2, LMNTD1, PLXNA1, PDGFC, RGS6, MRPL3, ARID4B, CHD3, HCAR1, ITPR1, OSBPL3, FEZF2, FGGY, ARID1B, PLXDC2, RHOD, MAML2, CS, RIC1, KCNA4, LMF1, TRAP1, FOXO3, QPRT, SYNE2, ACTB, WDR37, PRDM16, LMO2, BOLL, ADGRB1, AVL9, RORA, THRB, PGM1, CDKAL1, HIVEP3, PSMB7, GAP43, CLEC14A, CSK, C11orf58, RECK, PTGFRN, ITK, GLIPR2, NOTCH4, ASTN2, ZNF143, SLC5A8, LHX2, CUX1, ERAP2, PGGHG, PM20D1, PLXNA4, EVI5, SYCP2L, BACH2, GLS2, RNF19A, RRM2B, RNF207, CAMK2D, TTF1, ILDR2, SKI, NRF1, NCK1, KCMF1, KCNQ1, PHACTR2, SLC35D4, HPS3, TLE1, CCIN, CBFA2T3, NIBAN1, CYP1B1, FOXN3, COX6B2, TANC1, ESYT2, BCL11B, ZNF454, PPP1R1B, TDRD9, DCDC2, KCNH8, ACTN2, TRUB2, HUNK, VAX1, PRR3, PPP6C, MSH6, FHDC1, ASAP1, GPR3, PMEPA1, ANKH, MYH14, CD38, ADPGK, DRAP1, RBFOX3, PPWD1, KIF26B, WWOX, SSBP2, CNTNAP2, TRIM2, GALNT17, CHST8, FAM53C, CACNA1G, BNIP3, GADL1, BICD1, TSPAN4, JARID2, PRKAG2, BMP7, LRCH1, TTC8, ZAR1, PTF1A, RAB21, LCOR, DUOX1, DPF1, RAPGEF2, GRM7, CUBN, CD6, NECAB1, CXXC5, ACVRL1, RGL1, RTN4, UST, KLF3, COL5A2, FTO, CELSR1, ANKRD28, MNAT1, SERTM1, MAN1B1, KAZN, TIAM2, LDB3, FAM135B, CABP7, NXPH3

Column: 10072_2026_8813_MOESM3_ESM.xlsx-S3-gene
Genes (53): LRCH1, RGS6, PLXNA4, CUX1, PRKCZ, ACYP2, PRDM16, ABHD16A, JARID2, PSMB7, MYH14, FHDC1, TANC1, ZFHX3, TRUB2, KCMF1, RNF207, RGL1, GADL1, SYCP2L, PGGHG, ZNF143, SLC35D2, KCNH8, BACH2, NOTCH4, DRAP1, RIC1, GLS2, ADGRB1, COX6B2, EVI5, THRB, CXXC5, MAN1B1, CNTNAP2, KCNQ1, LCOR, ERAP2, PPP6C, HUNK, COL5A2, FEZF2, PTGFRN, CHD3, CD6, BCL11B, PM20D1, QPRT, MRPL3, NXPH3, TIAM2, RTN4

Column: 10072_2026_8813_MOESM3_ESM.xlsx-S4-gene
Genes (261): ERAP2, AGBL4, YTHDC2, IGF1R, COX6B2, TLX3, TRAP1, GLIPR2, PPDPFL, BMP7, NBN, CDIN1, MAGI1, BOLL, ZFHX3, RIC1, SAXO6, RECK, LDB3, CHD3, NRF1, RAPGEF2, DCDC2, SEC63, SIM1, NR2F2, MSH6, GAL3ST3, FOXP1, PHACTR2, FOXN3, PTPRQ, APBB1IP, CHMP7, CXCR2, CUBN, ADGRB1, ZNF555, HUNK, CNTNAP2, AUH, CAMK4, SYNE2, NXPH3, ARMS2, CSK, SSBP2, CD6, SLC4A4, LRATD2, ACYP2, RBFOX3, ITK, RPA3, HLA-B, MED12L, PPP6C, PGGHG, CCSAP, EPS15, KCNH5, KCNQ1, TRAK2, GNAS, VAV3, S1PR1, PTGFRN, SCN4B, PPP6R3, BCL11B, SFT2D2, TDRD9, XKR6, QPRT, ASZ1, PMEPA1, ITPR1, CCDC28A, ESYT2, CDC42BPB, FAM162B, PLXNA4, DDX10, CMTM5, GPER1, C10orf90, ITGA4, LONRF1, MBP, FBXO27, QKI, TRIM2, KAT6A, TRUB2, MIOS, L3MBTL3, DDHD2, GAP43, SMIM35, GGACT, P2RY12, PDE1C, KCNH8, OR2L13, LRCH1, PRPSAP2, CLEC1B, GADL1, CP, FEZF2, PSMF1, ZNF557, NSMCE3, AP3B1, DCC, FOSB, ACSF3, NOTCH4, JARID2, RAPGEF1, ASTN2, ELOF1, NCK1, PM20D1, WBP2NL, CBFA2T3, DRAP1, POLE2, NIBAN1, TTC8, NOTCH1, MAN1B1, FHDC1, LHX8, MTRF1, RGS6, PRDM16, PLXDC2, CXXC5, UBQLN1, MPHOSPH8, GLS2, TIAM2, RTN4, PRKAG2, KRT84, KCNIP4, HCAR1, TANC1, VPS13A, NRXN1, BLM, ZNF143, CPA4, PDGFC, MYH14, SUSD4, TTF1, TAOK3, CAB39, LMO2, WAC, DGKA, ABHD16A, NEBL, MRPS2, PPP1R1B, CCN2, RCL1, RNF149, PAG1, C11orf58, NECTIN3, TRPM7, RGL1, PSMB7, PTPN12, CEP63, MRPL3, PARD3, DLST, PPP2R5C, DST, GRAP2, IER5L, COL5A2, AFF1, BNIP3, MYO16, ZNF18, PGM1, TDRD3, BCHE, TENM2, ZDHHC5, PLEKHM3, LPL, SLC22A15, APBB1, DAAM2, ATF7IP, CAMK2D, ZNF140, ZBTB10, PPWD1, THRB, HEBP2, CAMK2B, SYCP2L, VWF, ZAR1, ACTN2, RBMS3, TSGA13, OLIG3, PRKCZ, RAB21, ARHGAP10, ICOS, MYO1B, BRSK2, PCCA, TSPAN4, ZBBX, ADPGK, SLC35D2, AKAP13, PRRC2A, TRIM39, CUX1, BICD1, AXIN2, IL26, RAB10, EIF5A2, LHX2, SPSB4, IPCEF1, PRR5, LMF1, PRR3, LMNTD1, PTPRJ, KLF3, LTC4S, CHMP3, RNF207, GRID2, BACH2, ACTC1, EIF4A3, HROB, SP140, LYRM2, EVI5, NES, KCMF1, KIF26B, LCOR, AGAP1, SKIL

Column: 10072_2026_8813_MOESM3_ESM.xlsx-S5-Shared_Genes_p-value_0_05_and_Δβ_0_06
Genes (15): PSMB7, PRKCZ, PRDM16, BCL11B, EVI5, BACH2, CUX1, RNF207, QPRT, KCNQ1, PM20D1, CXXC5, SYCP2L, PGGHG, COL5A2

Column: 10072_2026_8813_MOESM3_ESM.xlsx-S6-Shared_Genes_p-value_0_1_and_Δβ_0_06
Genes (66): RNF207, RBFOX3, COL5A2, NR2F2, RCL1, SIM1, PMEPA1, RAPGEF1, TDRD9, BCL11B, APBB1, DCC, IGF1R, CXXC5, TENM2, CSK, TLX3, ZAR1, ESYT2, ITPR1, QPRT, VWF, PGGHG, AGAP1, GNAS, KCNQ1, BRSK2, CUX1, PTPN12, GLIPR2, PLXDC2, GRAP2, PRKAG2, LHX8, MSH6, CUBN, TRIM2, KIF26B, PRKCZ, PRDM16, CDC42BPB, XKR6, PPP1R1B, BMP7, CAB39, OLIG3, BACH2, PSMB7, LDB3, PARD3, SUSD4, AKAP13, EVI5, PLEKHM3, ACSF3, VAV3, SYCP2L, PRR5, DDX10, PM20D1, NRXN1, MBP, NSMCE3, LMF1, NOTCH1, CBFA2T3
